Paper: PMC3429361
Source: Rummagene, which extracts columns of genes from supplementary tables. Genes are given as human symbols even where the study used another organism, and not in the table's order.

Column: mv-v18-2229.pdf-2-SYT3
Genes (5): CPT1C, KIF21A, PLXNC1, SOCS2, SYT5

Column: mv-v18-2229.pdf-5-Location; mv-v18-2229.nxml--Unnamed_2
Caption: We revealed a total of five exonic SNPs within the six candidate genes (**Table 4**)  Single marker analysisLocation (gene name) UMD 3.1intergenicPLXNC1IntergenicDIP2BKIF21AMAMSTRCPT1CSYT5RDH13NLRP7MBOAT7
Genes (9): CPT1C, DIP2B, KIF21A, MAMSTR, MBOAT7, NLRP7, PLXNC1, RDH13, SYT5

Column: mv-v18-2229.nxml--Unnamed_0
Genes (6): CPT1C, KIF21A, PLXNC1, SOCS2, SYT3, SYT5
